Paper: PMC8982502
Gene lists read by software from the paper's tables and supplementary files (Rummagene). Names were converted to human gene symbols, whatever the organism studied; row order is not kept.

Column: CTM2-12-e776.nxml--Unnamed_0
Caption: of HDACi in NPC‐iNSCs was analysed through total gene expression analysis using RNA‐seq (Figure **2**)  Top genes of U categoryGene nameTMOD4CX3CR1SPAG6CD33GRID2P2RY6CHRNGMTTPRGPD1SNAP25KCNJ13PROM1KCNE1CD74UPK1APMCHNOX1
Genes (15): ADGRE1, CD33, CMKLR2, CX3CR1, GABRE, GPR12, GRIN2A, KCNE1, LAMP5, NCR3, P2RY6, RPRM, SCN3A, SEC16B, TRPC4

Column: CTM2-12-e776.nxml--Unnamed_2
Genes (16): CD33, CD74, CHRNG, CX3CR1, GRID2, KCNE1, KCNJ13, MTTP, NOX1, P2RY6, PMCH, PROM1, RGPD1, SPAG6, TMOD4, UPK1A

Column: CTM2-12-e776-s001.docx-0-Name
Caption: heptanomide (HNHA), FK228, and valproic acid (VPA) were treated at a non‐toxic concentration (Figure **S1A–E**)  Supporting information  Click here for additional data file
Genes (7): LAMP1, MAP1LC3B, NPC1, SNAP25, SNAP29, STX17, VAMP8
